Paper: PMC11711381
Gene lists read by software from the paper's tables and supplementary files (Rummagene). Names were converted to human gene symbols, whatever the organism studied; row order is not kept.

Column: 41698_2024_797_MOESM1_ESM.docx-0-Gene
Genes (310): ABL1, ABL2, ACVR1B, ADGRA2, AKT1, AKT2, AKT3, ALK, AMER1, APC, APCDD1, AR, ARAF, ARFRP1, ARID1A, ARID1B, ARID2, ATM, ATR, ATRX, AXIN1, AXL, BACH1, BAP1, BARD1, BCL2, BCL6, BCOR, BCORL1, BLM, BRAF, BRCA1, BRCA2, BRD4, BRIP1, CARD11, CASP8, CCN6, CCNE1, CD274, CD79B, CDC73, CDH1, CDH2, CDH20, CDH5, CDK12, CDK4, CDKN1A, CDKN1B, CDKN2A, CDKN2C, CHD2, CHD4, CHUK, CIC, CREBBP, CRKL, CSF1R, CTCF, CTNNA1, CTNNB1, CUL3, CYLD, CYP17A1, CYP2D6, CYP3A4, DAXX, DDR1, DDR2, DICER1, DIS3, DOT1L, EGFR, EP300, EPHA3, EPHA5, EPHA6, EPHA7, EPHB1, EPHB4, EPHB6, ERBB2, ERBB3, ERBB4, ERCC4, ERRFI1, ESR1, EZH2, FANCD2, FANCF, FANCI, FANCM, FAS, FAT1, FAT3, FBXW7, FGF10, FGF12, FGF14, FGF19, FGF23, FGF3, FGF4, FGF6, FGFR1, FGFR2, FGFR3, FGFR4, FH, FLCN, FLT1, FLT3, FLT4, FOXL2, FRS2, FUBP1, GABRA6, GATA1, GATA2, GATA3, GATA4, GATA6, GEN1, GLI1, GNA13, GNAQ, GNAS, GRIN2A, GRM3, HGF, HNF1A, HOXB13, HSD3B1, IDH1, IDH2, IGF1, IGF1R, IGF2, IGF2R, IKBKE, IL7R, INHBA, INPP4B, INSR, IRF2, IRF4, IRS2, JAK3, KAT6A, KDM5A, KDM5C, KDM6A, KDR, KEAP1, KEL, KIT, KLHL6, KMT2A, KMT2C, KRAS, LMO1, LRP1B, LRP6, LTK, LYN, LZTR1, MAGI2, MAP2K1, MAP2K4, MAP3K1, MAP3K13, MCL1, MDM4, MED12, MEF2B, MEN1, MET, MITF, MKNK2, MLH1, MPL, MRE11, MSH6, MST1R, MTOR, MUTYH, MYC, MYCN, MYD88, NBN, NCOR1, NF1, NF2, NFE2L2, NFKBIA, NKX2-1, NOTCH1, NOTCH2, NOTCH3, NOTCH4, NRAS, NSD1, NTRK1, NTRK2, NTRK3, NUDT1, NUP93, PAK3, PAK5, PALB2, PARP1, PARP4, PAX5, PBRM1, PDCD1LG2, PDGFRA, PDGFRB, PDK1, PHLPP2, PIK3C2B, PIK3C2G, PIK3C3, PIK3CA, PIK3CG, PIK3R1, PLCG2, PMS2, POLD1, POLE, PPARG, PRDM1, PREX2, PRKAR1A, PRKDC, PRKN, PRSS1, PTCH1, PTCH2, PTEN, PTPN11, PTPRD, RAD50, RAD51C, RAD51D, RAD54L, RAF1, RANBP2, RARA, RB1, RBM10, RET, RICTOR, RNF43, ROS1, RUNX1, RUNX1T1, SDHA, SDHC, SDHD, SETD2, SH2B3, SLIT2, SMAD2, SMAD3, SMAD4, SMARCA4, SMARCB1, SMARCD1, SMO, SNCAIP, SOX2, SOX9, SPEN, SPOP, SPTA1, SRC, STAG2, STAT3, STAT4, STK11, SUFU, SYK, TAF1, TBX3, TEK, TGFBR2, TIPARP, TNFAIP3, TNFRSF14, TNKS, TNKS2, TOP2A, TP53, TP53BP1, TRRAP, TSC1, TSC2, TSHR, TYRO3, U2AF1, VEGFA, VHL, WT1, XPO1, XRCC2, ZBTB2, ZNF217, ZNF703, ZNRF3
